Gene lists read by software from the paper's tables and supplementary files (Rummagene). Names were converted to human gene symbols, whatever the organism studied; row order is not kept.

Genes (47): ACTB ARMC9 BBS1 CDK13 CEP83 CHN1 CHRNE COL25A1 DMD DYRK1A EBF3 ECEL1 FBN1 FGD1 FOXG1 FOXL2 GCH1 GJB2 HDAC8 KIAA0586 KIF21A KIF21B KIFBP KMT2D MACF1 MAFB MED13 ODAD2 PHOX2A PHOX2B PIEZO2 POGZ PTPN11 ROBO3 RYR1 SALL4 SCN1A TGFB2 TGFBR2 TRPV4 TUBA1A TUBA4A TUBB3 TUBB6 TWIST1 ZC4H2 ZNF462
Column: v1.xml-Table_1-Gene

Paper: PMC11739428
